Paper: PMC10096847
Gene lists read by software from the paper's tables and supplementary files (Rummagene). Names were converted to human gene symbols, whatever the organism studied; row order is not kept.

Column: nutrients-15-01682.nxml--Gene
Caption: 18S ribosomal RNA (R18S) was utilized as the reference gene to normalize qPCR data. **Table 1**  Primer sequences used for real-time quantitative PCR (qPCR) analysisGPR41GPR43GPR109AOlfr78ReninPRRACE1AT1RACE2MASR18S
Genes (7): ACE FFAR2 FFAR3 ACE2 AGTR1 HCAR2 MAS1
